Paper: PMC10160047 (part 2 of 2)
Gene lists read by software from the paper's tables and supplementary files (Rummagene). Names were converted to human gene symbols, whatever the organism studied; row order is not kept.

Column: 41467_2023_38186_MOESM5_ESM.xlsx-top_markers-gl_Mes2
Caption: cluster-to-cluster comparisons. The top 150 genes were selected and are provided in Supplementary Datasets **2**  Supplementary dataset 2
Genes (150): RPS2 RPL26 RPL27 FTL RPL22 C1QC HLA-C FABP7 RPS19 RAC1 APOC1 CHCHD2 HLA-DRB1 SRGN RPL23A RPL34 SRP14 RGS1 C1QB ACTB TMA7 RPL12 RPLP2 RPL29 TMSB4X RACK1 CRYAB RPS23 RPL10 RPS11 NACA ELOB C1QA RPS6 HBA2 CD14 IGFBP7 MT3 CLU RPS4X SLCO2B1 RPL8 GNAS S100B TSC22D4 RPL41 RPL30 RPL15 B2M OAZ1 CEBPD RPS12 UBA52 PEBP1 CALM1 RPL10A RPL3 RPS8 RPL38 RPL23 RPL6 RPS27A RPL13A RPL37 EEF1A1 RPS28 RPL14 RPL7A HLA-DRA RPS15 NDUFB2 S100A11 RPS16 RPL13 RPS18 RPL37A RPS3A COX7C TMSB10 FTH1 RPLP1 ACTG1 RPLP0 RPL35 RPS21 RPL18A TOMM7 RPL24 APOE RPS7 MYL6 PTMA S100A6 FAU RPS24 RPS5 DBI RPL7 HLA-B RPS14 RNASET2 RPS25 TIMP1 RPL28 TPT1 CST3 RPL18 EIF1 GLUL RPL19 ID3 RPL9 VIM RPS27 CD74 EEF2 H3-3A COX4I1 CD81 RPL5 SLC11A1 CD63 RPL21 RPS26 RPL36 PSMA7 HBB UBC SERF2 RPSA RPS29 RPS13 RPS3 MT1X RPS20 GAPDH SPP1 RPL11 COXFA4 ITM2C RPS15A SAT1 RPS9 RPL35A TUBA1A RPL27A RPL32 CTSB MT-CO3 RPL39

Column: 41467_2023_38186_MOESM5_ESM.xlsx-top_markers-gl_PN1
Caption: cluster-to-cluster comparisons. The top 150 genes were selected and are provided in Supplementary Datasets **2**  Supplementary dataset 2
Genes (104): INSYN1 ATP1A2 MTRES1 PIK3R1 GPD1 TFDP2 KAT2B SEZ6L CDKN1C TNR SCRT1 RNPC3 ACSS1 GNG7 ERBB3 GADD45G CCDC144A PIP5K1B CHD9 PLXNB3 SLC13A5 ASIC1 WDR73 SPRY2 NEU4 HES6 LFNG HEPACAM HIF3A CXXC4 PAWR FXYD2 DSCAML1 KCNG4 EPN2 SKOR2 NCAN SNX22 PDZD2 CREB3L1 DLL3 RBAK-RBAKDN PPFIBP2 DLL1 SLC6A12 EGFR RGR LRRC17 LNX1 KIF19 IFITM10 ADAMTS6 HIP1 BEND3 SOX13 TRIM67 KCNJ10 LENG8 SMARCD2 WDR6 SLC6A1 TAOK3 RAB7B NCKAP5L EXOC7 BOC ZCCHC24 SPHKAP PLCG2 EMX2 FERMT1 KLF15 TFCP2L1 FAM181B MYRF SLC6A8 SLC6A11 CCN4 PLIN5 RPH3A P2RX6 CHMP4A COL4A3 LRP4 NRXN1 GRIA2 GBA2 TNK2 NTM HAPLN3 MYO10 PIK3C2B B4GALNT4 MYT1 ELFN2 DIPK1C MDFI SCX KLHDC2 INO80B CDK11A HIP1R NEK8 NTRK3

Column: 41467_2023_38186_MOESM5_ESM.xlsx-top_markers-gl_PN2
Caption: cluster-to-cluster comparisons. The top 150 genes were selected and are provided in Supplementary Datasets **2**  Supplementary dataset 2
Genes (141): CCDC40 AGAP2 NAV3 MDM2 PHACTR1 ARPP21 LUC7L3 OS9 EVI5 CHD5 KIF5A MPDZ ICA1L TMEM163 FMN2 UTY CELF4 SLC35E3 RORA MBD6 NUP107 ARMC2 BBS9 CEP126 SORBS2 GLIS3 THSD7A CFAP61 NEK11 NEBL MAPK10 NEK5 HYDIN ULK4 TSGA10 DNAI4 MYCBP2 DGKB TCF4 ANK2 STMN2 NRXN3 ANKS1B DNAH7 FREM1 MAGI2 PPP2R2B CPSF6 ARK2C SPATA17 RFX3 STK33 PRKG1 DNAH11 GRIK2 CRB1 SESN1 TMTC2 AUTS2 MARCHF9 STRBP RIMS1 FAM227A CLVS1 SOX4 DNAH12 TMEM232 CCDC136 PLEKHA5 DNAH9 DMD ATXN1 WWOX ANKFN1 RFX2 C5AR1 ADCY2 SOX5 PPIL6 ZRANB2 C8orf34 TSPAN31 FRY AVIL NFIB TTLL9 CTNNA2 LRMDA PLXNA2 CD24 RASA4 HIPK3 CACNA2D1 CCDC146 CFAP69 PRKN GRIN2A RGS6 NBEA AHCYL2 SYT1 DCTN2 RGS22 DYNC2H1 CADPS DYNC2I1 EFCAB6 R3HDM2 KIAA2012 CCDC30 PARD3B B4GALNT1 ASTN2 LIMCH1 GPM6A FBXL13 PACRG AGBL4 MYT1L DNAI7 CLASP2 DOCK3 SPAG1 EYA1 PDE4DIP CFAP221 SRGAP3 DRC8 ARGLU1 PPP1R12B PTPRG CFAP96 MECOM DTX3 CFAP54 ROBO2 SDK1 PBX1 SOBP AKAP9 NCKAP5

Column: 41467_2023_38186_MOESM5_ESM.xlsx-top_markers-gl_Pro1
Caption: cluster-to-cluster comparisons. The top 150 genes were selected and are provided in Supplementary Datasets **2**  Supplementary dataset 2
Genes (150): H4C3 APOLD1 CCNF PSRC1 MIS18BP1 RBMX HNRNPA2B1 TACC3 SKA2 CALM2 DLGAP5 SAPCD2 TPX2 LSM5 PRC1 GAS2L3 POLQ ARHGAP11B H2AZ2 H2AX KNSTRN CCNB2 HLA-A ASPM NSD2 KIF23 KNL1 UBE2C CEP135 CCDC34 KPNA2 CCNB1 TMPO PIF1 JPT1 NUF2 BUB1B RHEB BARD1 TUBB2B UBE2S CIT DTYMK MKI67 TOP2A BIRC5 TROAP HMGB2 H2AZ1 MELK WEE1 EGR1 KIF14 LMNB1 MPHOSPH9 KIF4A HMGN1 IQGAP3 ARHGAP11A HMGN2 GTSE1 SMC2 AURKA LGALS1 UBE2T CDCA3 KIF2C TUBB PIMREG HSPA8 SPC25 TTK KIF15 CDC25C PPIA FANCI KMT5A PABPC1 NCAPG2 CDC20 IGFBP2 DBF4 CKAP2 KIF18B ARL6IP1 CKB PTTG1 SGO2 ILF2 H3-3B SMC4 TUBB4B DDX39A HP1BP3 CDKN2C NDC80 PBK MT2A FAM111A ANLN KIF18A G2E3 SCLT1 CIP2A RAN CENPA HNRNPH1 ECT2 HMGB1 CDCA8 STMN1 BUB1 CDKN3 CKAP5 NUSAP1 YBX1 CDK1 EZH2 CBX5 CFL1 ZNF83 C21orf58 CKS2 KIF20A SFPQ HSP90AA1 CKAP2L CCDC88A ESCO2 CCDC18 PGAP1 CENPF HNRNPL CEP70 DIAPH3 PTN PTMS NUCKS1 AURKB KIFC1 ANP32E RACGAP1 SGO1 MXD3 PLK1 NCAPG KIF20B VMP1 HJURP CENPE

Column: 41467_2023_38186_MOESM5_ESM.xlsx-top_markers-gl_Pro2
Caption: cluster-to-cluster comparisons. The top 150 genes were selected and are provided in Supplementary Datasets **2**  Supplementary dataset 2
Genes (147): FAM133B SRSF10 CLSPN KPNB1 CHEK1 OLIG1 MCM4 SYNE2 DTL SLC20A1 HNRNPDL DDB2 MACROH2A1 KNTC1 COL20A1 ARC GINS1 MSH2 HELLS MYBL2 CCNE2 CASP2 POLE FEN1 CENPK NOVA1 TOP3A SFXN1 POLR2J3 NOP56 CEP78 ZNF730 COMMD4 CHAF1A SETD5 DGCR8 RAD18 FAM111B ZNF519 BLM ZNF43 CARHSP1 E2F1 NASP RBBP8 DDX46 PLAT ATAD2 PAXX HMGXB4 E2F3 PCNA RFC3 FANCA METRN CENPP SLITRK2 CENPU ZGRF1 POLA2 TCF19 MDGA2 SMCHD1 ZNF367 CDCA7 DYNC2I2 PRKDC MMS22L ARL6IP6 ORC6 CCND2 ZWINT GMPS WDHD1 NUP210 DUT SLF2 NES SMC1A PNN IPO9 SLC1A2 NFATC2IP RNPS1 EXO1 SLF1 EXOG RFC4 MCM7 POLD3 RBBP4 PCSK7 RIF1 ACAP3 PCLAF ATAD5 SRSF7 LIG1 RFC2 LIMA1 CDCA7L WDR76 DSN1 GINS4 KLHL23 RAB3IP RNF180 DHFR CASP8AP2 TIMELESS EIF5B ZNF75A BRCA2 RRM1 FUS DDX11 LRRC4C RBBP7 ZNF738 GADD45A SRSF2 CCDC14 CIRBP RBL1 VCAN FANCD2 DNMT1 RFC1 CENPH ANKRD10 RRM2 BRCA1 HSPD1 SUZ12 UHRF1 BCAN MCM10 XRCC2 PTPRZ1 GINS2 MCM3 NFIC CSMD2 USP37 MCM8 KNOP1 DEK

Column: 41467_2023_38186_MOESM6_ESM.xlsx-top_markers-gl_Mes1
Caption: the DESseq2 pipeline was conducted between the clusters, controlling for sequencing batch (Supplementary Dataset **3**)  Supplementary dataset 3
Genes (136): PACRG VWA3B GPM6B ROBO2 COL5A3 SHROOM3 CTNND2 HNF4G ITPR2 ID3 MAP3K5 COL23A1 TMEM131 LDB2 ATP1A2 STK32A ID4 ESRRG TGFBR3 SCRN1 ITGB8 ENTREP1 HIF3A LPL KIAA1671 GABRB1 SMOX LIFR EPHA4 DAPK1 NKAIN3 CCND3 GRAMD2B RORA TTYH1 DNAH9 NT5DC3 MKLN1 EDNRB TNS1 PARD3B LHFPL6 SLC6A11 STK33 MAST4 GPR75-ASB3 GABBR2 EEPD1 KLHDC8A ADAMTS6 ARHGAP26 ADGRA3 NES FAM227A SLC1A3 PIK3C2A ZNF521 GRM7 PDE3A SEMA6A TRAK1 GABBR1 FOXO1 SLC20A2 TNRC6A AKAP13 TIMP3 TSC22D4 ARHGAP31 CPNE5 RPS6KA2 CST3 CARMIL1 WIPF2 RREB1 SPARCL1 AQP4 NCAN KALRN TLN2 TSC22D1 ACSBG1 TMOD1 CACNB2 PREX2 SLC4A4 NADK2 TRPS1 KIF1B ALDH1L1 PRKN SEC14L1 LTBP1 SH3PXD2B SATB2 SNX31 ATP13A4 GINS3 WDR49 MLC1 RANBP3L CHL1 INPP4B GLUD1 SLC6A1 PLPP1 TOB2 LAMA2 ATP9A OLFM2 ADCY2 ADCYAP1R1 BMPR1B CACHD1 ARHGAP18 FKBP5 PRICKLE2 DCLK2 KCNN3 RGMA BCKDHB MSI2 COL28A1 DGKG APOE NPAS3 CSGALNACT1 FMN2 FRMD6 AHCYL2 HOPX ATP1B2 ADGRV1 PON2 APC TFCP2L1

Column: 41467_2023_38186_MOESM6_ESM.xlsx-top_markers-gl_Mes2
Caption: the DESseq2 pipeline was conducted between the clusters, controlling for sequencing batch (Supplementary Dataset **3**)  Supplementary dataset 3
Genes (138): MAPK4 ARID5B VIM CAST F3 RBM47 TENM4 CHI3L1 RBMS1 GFAP PFKFB3 NFAT5 TNC BNC2 MAP1B ATP2B4 CD99 SFMBT2 NRP2 S100A6 SSBP2 GAREM1 RNF19A NEK6 RGS6 TNIK MCUB CALD1 CDHR3 ZFP36L2 DCLK1 WWTR1 EMP1 RASSF8 PGK1 ATP13A3 ELL2 OSMR ACTN1 PPP1CB CNTNAP3B TIPARP AKAP12 LYST P3H2 VCL SQSTM1 ANXA2 LAMB1 CEBPD UGCG MAP4 RFX2 NAMPT TSHZ2 PALLD NDRG1 FLNA SLC39A14 HYCC1 EHBP1 SAMD4A SORBS1 VMP1 PLEKHG1 FAM20C VEGFA IMMP2L MRTFA LGALS3 STAT3 HILPDA IL1RAP CPE CFAP96 CLIC4 ABCA1 PDPN SLC2A3 MT1E PFKP C5AR1 MAP3K14 COL6A2 GLIS3 DHRS3 PLOD2 AFF1 BCL6 CAMK2D PTPN12 CFAP54 MT1X GBE1 TCAF2 MT2A NRCAM FNDC3B GLUL DOK5 PAM FTL PGM2L1 CD44 DTNA HIPK3 CNN3 TMSB10 IFI16 CLU RFTN1 ARHGEF3 SOD2 CLIP1 ANXA1 DOCK7 RUNX1 NEBL GAP43 SAT1 HRH1 C1RL SDK1 IRS2 NRP1 CADPS NFE2L2 TGFBR2 IL6ST S100A10 FOSL2 GRB10 ABCC3 DPY19L1 ALDOA MYOF ARRDC3 TPST1

Column: 41467_2023_38186_MOESM6_ESM.xlsx-top_markers-gl_PN2
Caption: the DESseq2 pipeline was conducted between the clusters, controlling for sequencing batch (Supplementary Dataset **3**)  Supplementary dataset 3
Genes (132): PTPRN2 SMOC1 GRIA4 MTSS1 PCDH15 ZEB1 FGF14 TNK2 CRB1 NRXN1 ADAM22 CADM2 MDGA2 LRP1B PPP1R9A DPP6 ATCAY ATRNL1 NXPH1 DGKB VIPR2 UNC79 MAML2 TTC3 SEZ6L ADGRL3 MYT1 MEGF11 DSCAM SMARCC1 SNTG1 TMEM196 CCSER2 ZNF804A FERMT1 ZMIZ1 DNER NALF1 SCD5 NFIB ALCAM CA8 TMEM163 GRIA2 XYLT1 RIMS1 SLIT1 CACNA2D1 LUZP2 BRINP3 SOX6 IGSF9B CTNNA2 RNF150 LRRC4C CHD7 KHDRBS2 PHYHIPL LDLRAD3 SH3D19 PLPPR1 FAM110B KCND2 CSMD1 GRIK4 UBE2E2 FGF12 PTPRS GSK3B SNAP91 TNR CNTN1 ARL15 RIMS2 GLCCI1 EYA1 EPHB1 TCF7L1 TMEM178B ERBB4 OPHN1 MAPK10 NKD1 OLIG1 MTSS2 XKR4 PAK3 DCC NCAM1 SLC24A3 NEGR1 KAZN SRGAP3 GPM6A NOL4 LRRTM4 ARPP21 OPCML CSMD3 GDAP1 PID1 JAZF1 CHST11 UST CACNA1A GRIK2 PIK3R1 DGKI DLL3 SLC8A3 NTM TOX3 LHFPL3 SOX4 ZNF804B DPP10 PPFIA2 KIF5A GRIA3 SLC44A5 RTN3 HES6 NTRK3 MAP2 MACROD2 GRID2 LSAMP CDH13 KCNT2 ERC2 RAB27B GALNT13

Column: 41467_2023_38186_MOESM6_ESM.xlsx-top_markers-gl_PN1
Caption: the DESseq2 pipeline was conducted between the clusters, controlling for sequencing batch (Supplementary Dataset **3**)  Supplementary dataset 3
Genes (142): CDK18 BCAS1 PXK NRXN3 ARHGEF7 KCNIP4 EDIL3 PLP1 DAAM2 KCNH8 TRIM2 CLASP2 MARCHF1 KLHL32 CTNNA3 TJP1 PSEN1 LDB3 TMEM63A NKAIN2 NCKAP5 SPOCK1 AGTPBP1 PTPRK AKAP6 NFASC TMEM165 NCAM2 MBNL2 PIEZO2 PPP2R2B FRMD4B PPM1H MOG TBC1D12 CNTNAP4 MAP7 POLR2F LPGAT1 CLMN FHIT HIP1 UGT8 FGFR2 TMEM144 FRMD5 OTUD7A PCDH9 ZFYVE16 ANKS1B RAB40B PRR5L PHACTR3 DMD DOCK3 DPYD PCSK6 KCNMB4 DNM3 DLC1 VRK2 UNC5C ENPP2 SLAIN1 COBL CDH20 MYO1D PLEKHH1 ST6GALNAC3 FOLH1 GNAI1 FUT8 GSN RBPJ SLC24A2 AK5 PHLPP1 SRCIN1 ATP10B TTLL7 SLCO3A1 ELAPOR2 SGK1 DOCK5 MBP MOBP SLC22A15 PLCL1 COL4A5 FAM13C ST18 LRP2 PDE1C TF SYNJ2 PEX5L ZNF536 ARAP2 IL1RAPL1 SEC14L5 DOCK9 ATP8A1 PIP4K2A SLC44A1 SHTN1 LIMCH1 SHROOM4 SPOCK3 RAPGEF5 ELMO1 MTUS1 CREB5 PTPRD C10orf90 PHLDB1 MVB12B NALCN CARNS1 SH3GL3 ANO4 DNAJC6 SLCO1A2 RNF220 PREX1 DSCAML1 DOCK10 CERCAM RNF144A GRM3 ZDHHC20 ANK3 GRID1 MAN2A1 KCTD8 RALYL DLG2 SLC5A11 RASGRF2 FAM107B ENOX1 PPP1R16B ARHGAP23

Column: 41467_2023_38186_MOESM6_ESM.xlsx-top_markers-gl_Pro2
Caption: the DESseq2 pipeline was conducted between the clusters, controlling for sequencing batch (Supplementary Dataset **3**)  Supplementary dataset 3
Genes (139): EXO1 RTTN DNA2 PDGFC CENPU MCM6 ORC6 GUCY1A2 GMPS RIF1 OXCT1 DSN1 ATAD2 ARHGAP10 CENPK E2F1 TMEM132B BMP7 SLF1 SLC1A2 SYNE2 ZNF718 ZNF66 NUP107 MMS22L NIBAN1 ADAMTS9 CHAF1A BLM POLE2 PRIM2 BRCA2 POLA2 FAT3 NASP MCM8 UBA2 ZNF90 RFC3 USP37 E2F7 CLSPN MSH2 PLCB1 FANCL DEK CPNE4 POSTN NID1 COL25A1 PDE4D RFC2 RBBP8 SMC1A FANCA WDR76 ACYP1 ZNF682 ZNF519 BAZ1B ARL6IP6 DTL PHTF2 RRM1 BRCA1 CTPS1 INTS7 GINS1 FBLN7 TYMS SFI1 RAD54B POLA1 RAD51B IQGAP2 CDC45 SRSF10 MDM2 CDK6 PRIM1 E2F3 CDCA7L KLHL29 PTPRZ1 KNTC1 UHRF1 ZGRF1 MYBL2 RBBP4 NDUFAF6 MCM3 SESTD1 PRKDC XRCC2 CDC25A MTHFD1L BRIP1 NETO2 SLC20A1 HELLS WDHD1 CCDC14 NOVA1 RAD18 ZNF83 ZNF43 VRK1 FANCC MEOX2 MCM7 TOP3A CASP2 GPHN CHEK1 STAC ELOVL2 POLE TRMT9B GPC6 FANCI ZNF367 DNMT1 ZNF100 PDZD2 CNTLN PTPRG NFIC CENPP RBL1 RPH3A FANCD2 CCND2 LIG1 LARGE1 MMP16 ADAM19 TRIO CASP8AP2 SIMC1

Column: 41467_2023_38186_MOESM6_ESM.xlsx-top_markers-gl_Pro1
Caption: the DESseq2 pipeline was conducted between the clusters, controlling for sequencing batch (Supplementary Dataset **3**)  Supplementary dataset 3
Genes (142): JPT1 KIF18B IGF2BP3 SHCBP1 CDC27 PLK1 KMT5A UBE2C NDE1 NCAPG2 SAE1 KIF20B PCBD2 FZR1 HMGB2 SCLT1 SRGAP2B SGO1 UBE2S IQGAP3 CDCA8 EZH2 NLGN1 HMGN2 MKI67 BUB1 CEP135 CEP192 CKS2 STMN1 MTCL2 KIAA0586 CCNF GTSE1 PRR11 ARHGAP11B EGFR DLGAP5 RANGAP1 CDK5RAP2 HP1BP3 UBALD2 SKA2 CENPA RAD21 KIF2C CALM2 RACGAP1 CCNB1 LMNB1 AURKA DBF4 SMC4 CEP70 NSD2 PARPBP PDZRN3 MIS18BP1 CCNB2 ZMYM1 KIF11 CKAP2 DTYMK DIAPH3 KIFC1 ATL2 KIF4A CDKN3 ASPM SUGP2 KIF18A SACK1D MID1 KIF14 WDPCP TRPM3 MPHOSPH9 CENPE TOP2A MXD3 NUF2 ARHGAP11A NCAPG CDCA2 APOLD1 HJURP KIF23 ECT2 SPC24 ANLN SMC2 SPC25 H2AZ2 AFG2A CENPF H2AZ1 ARL6IP1 USP13 NUP98 PBK TACC3 NEURL1B NEIL3 SRGAP2C C21orf58 CEP112 GAS2L3 PTTG1 CDC25C CKAP5 NUSAP1 NUCKS1 TUBB4B RCOR1 TPX2 TMPO STIL CENPI H2AX KPNA2 CIT LCORL BIRC5 DEPDC1B AURKB G2E3 WDR62 POLQ ANP32E KIF15 PIF1 MELK SGO2 TTC28 KNL1 SRGAP2 NDC80 CCDC18 BUB1B CEP128 TROAP NCAPD2

Column: 41467_2023_38186_MOESM7_ESM.xlsx-Non-neoplastic_lineage_markers-Astrocyte
Caption: reactive astrocytes is of major diagnostic importance in neuropathology. Thus, we analyzed astrocytes (707 nuclei—28**4**)  Supplementary dataset 4
Genes (143): WDR49 GAN GLUL SOX2 OSBPL11 LRIG1 ACSS3 AHCYL1 MT1X RAMP1 MGST1 DOCK7 BMPR1B ADGRV1 CD81 METRN PMP2 CD44 F3 ZNRF3 ITPKB SLC25A18 PRDM16 RYR3 WWC1 DTNA ASPH TUBA1A GJA1 SLC4A4 TNC PKM PAMR1 CLIP1 DPYSL2 MSI2 FAM107A CPE TCF7L2 FAM171B APC PLPP3 PON2 TUBB2B RASGEF1B LIFR WLS CHI3L1 GLI3 TRPM3 CD99 MAOB FABP5 TNIK ALDH1L1 FTL ID4 KCNN3 ID3 ARHGEF26 NTRK2 SHROOM3 GPC5 DCLK2 ZNF98 TRPS1 RGMA DNAH7 CNTNAP3B TGFB2 SERPINE2 RANBP3L PCSK5 SOD2 S100A6 TIMP1 IRAG1 FUT9 LRRC3B SFXN5 SORBS1 STON2 CARMIL1 GLIS3 APOE PALLD STK33 CKB AHCYL2 CLU LGALS3 ETNPPL GAP43 BCL6 EFEMP1 SPARCL1 TUBB2A SDC4 MAP1B MFHAS1 S100A10 AQP4 DPYSL3 CRYAB ACSBG1 VIM RNF19A PLSCR4 GPM6A PITPNC1 SLCO1C1 ATP1A2 CNN3 COL5A3 DBI BAALC ITM2C ABLIM1 PARD3B TTYH1 CACHD1 CHI3L2 GNA14 GFAP GLUD1 PTN CD63 CST3 ENTREP1 ADGRA3 TPD52L1 YAP1 PREX2 SORCS2 MT3 STOX1 SLC1A2 PRKG1 FGF2 ATP1B2 MAPK4 CDHR3 RGS20

Column: 41467_2023_38186_MOESM7_ESM.xlsx-Non-neoplastic_lineage_markers-Endothelial
Caption: reactive astrocytes is of major diagnostic importance in neuropathology. Thus, we analyzed astrocytes (707 nuclei—28**4**)  Supplementary dataset 4
Genes (147): DUSP1 TIMP3 TPT1 ADGRL4 CLDN5 RPLP2 EPAS1 SORBS2 DOCK6 RPL13 PTPRM EGFL7 IFITM3 RPL41 MT2A ESYT2 ETS1 PTPRB HERPUD1 PTPRG SVIL TPM4 TMSB10 PODXL UNC13B PTMA COL4A1 APOLD1 IGFBP7 MYH9 CCN1 CLIC4 TANC1 RPS19 RPL32 B2M ARHGAP29 GGT5 HLA-C NID1 LAMA2 HLA-B EBF1 ITIH5 HLA-E RPS14 RPL9 RPS2 FLT1 RPL10 ECE1 JCAD MYO1B RPL37A LAMA4 MCAM NOTCH4 ANXA2 VWF RBMS2 RPL3 UBC CRIM1 RBMS3 NOSTRIN MYL6 KLF6 IFI27 VCL SPARC CTNNB1 CCDC102B ACTN4 ABCB1 ENG CALD1 WWTR1 RBPMS TPM1 COL4A2 LAMB1 SNTB1 SLC7A5 MECOM PECAM1 ACTB FN1 EPS8 ANGPT2 RPL13A RGCC SERPINE1 HLA-A ADGRF5 COL1A2 ZBTB38 CFLAR PAPSS2 ERG H3-3B COL18A1 TBC1D4 ATP10A MYO10 RPS4X ITGA1 EIF1 SLC2A1 RPL11 LHFPL6 UACA PPFIBP1 PLCB4 COBLL1 ITM2A HSPG2 RGS5 UTRN JAG1 KLF2 EEF1A1 SLC39A10 CCN2 RPLP1 SPTBN1 RPS27 SLC7A11 TMSB4X DGKH RPS18 ACTG1 PDGFRB TACC1 LEF1 HEG1 SPRY1 TM4SF1 CD59 ITGB1 MT-CO1 ABCG2 RPS28 A2M SYNE2 PLEKHG1 INSR DCN

Column: 41467_2023_38186_MOESM7_ESM.xlsx-Non-neoplastic_lineage_markers-Myeloid
Caption: reactive astrocytes is of major diagnostic importance in neuropathology. Thus, we analyzed astrocytes (707 nuclei—28**4**)  Supplementary dataset 4
Genes (148): ABCC4 MANBA HCLS1 SLC4A7 PELI1 CSGALNACT1 CELF2 MED13L WASF2 PTPRJ EPB41L2 LHFPL2 SPTLC2 MGAT4A SKAP2 REL SLC8A1 LDLRAD4 ZFHX3 AP1B1 CCND3 TBXAS1 ARHGAP22 FAM149A LRMDA MEF2C CD163 APBB1IP ARHGAP24 PIK3R5 PREX1 SFMBT2 DENND3 MAML2 DISC1 DIAPH2 LPCAT2 SUSD6 TMEM156 ITPR2 TBC1D22A FYB1 PALD1 BACH1 ANKRD44 AFF1 MYO1F SSH2 ELMO1 TBC1D16 SP100 RHBDF2 MEF2A LYN CAPZB SLC1A3 AOAH MERTK DLEU7 CYFIP1 PLCG2 ZNF710 SLC2A5 SDK1 AKAP13 ATM RAB31 ELF1 FLI1 SRGAP1 C3 ABR SLC9A9 DOCK8 BNC2 SH3RF3 PLXDC2 RREB1 CSF1R RIN3 HAVCR2 ARHGAP26 DAGLB TGFBR2 ARHGAP15 SAMSN1 RAPGEF1 ITGAX KCNQ3 RBM47 IL13RA1 MTHFD1L CPM NCK2 ATP8B4 RUNX1 LRCH1 MAML3 BMP2K CHST11 SLCO2B1 FGD2 CD74 TLR2 DOCK4 DOCK2 NCOA3 PTPRC INPP5D IRAK3 TRPM2 SRGAP2C SRGAP2 FMN1 GNAQ ETV6 ACSL1 NHSL1 DOCK11 SPP1 LIMS1 SLC11A1 SMAP2 FGD4 FKBP5 CSF2RA PICALM SYK ADAP2 RUNX2 SH3TC1 SRGAP2B CTSB ST6GAL1 TBC1D14 FCHSD2 CLEC7A FOXN3 FRMD4A MBNL1 ANKS1A SAT1 SORL1 MSR1 ATG7 TNS3 CYRIB SERPINB9

Column: 41467_2023_38186_MOESM7_ESM.xlsx-Non-neoplastic_lineage_markers-Neuron
Caption: reactive astrocytes is of major diagnostic importance in neuropathology. Thus, we analyzed astrocytes (707 nuclei—28**4**)  Supplementary dataset 4
Genes (145): PCDH7 PPM1E KSR2 GALNT17 ADGRL2 PHACTR1 DGKB MACROD2 KCNMA1 CDH9 PDE4D GRIN2B KCTD16 TAFA2 PCLO RYR2 NRXN3 TMEM132B CTNNA2 NRG3 CDH18 DMD CNTN4 NALF1 PTPRD NEGR1 RBFOX3 LRRC7 GRIN2A CALN1 PLEKHA5 GABRB2 AGBL4 GRM5 RBFOX1 CACNA1E GABBR2 FAM153A KCNH7 RIMS2 NBEA DCLK1 CACNA2D3 KCNQ5 SYN2 DAPK1 CELF4 CACNA1B LIMCH1 NAV3 DLG2 SYN3 CAMK2A UNC79 HCN1 DLGAP1 KCNIP4 LARGE1 THRB FGF12 HSPA12A CACNA1A DLGAP2 GABRB1 SLC4A10 FMN2 GRIP1 ROBO2 PTPRN2 HS6ST3 RGS6 SHISA9 ERC2 KHDRBS2 CACNB2 RIMS1 SYT1 CADM2 NELL2 FGF14 KCNJ3 PLXNA4 AHI1 ASIC2 GRIK2 RIMBP2 ATRNL1 KAZN PCSK2 NTRK3 ATP8A2 LINGO2 CNTNAP2 DNM1 KALRN FRMPD4 R3HDM1 CHRM3 CACNA1C FAM135B LRFN5 CSMD1 CACNA1D PAK3 CNTN5 CNTN1 GRIA1 IQCJ-SCHIP1 CADPS GABRG3 AFF3 CAMK1D CNKSR2 RALYL DOCK3 CIT KCNC2 ANKS1B LRRTM4 ADGRL3 CLSTN2 SHANK2 TENM3 CTNND2 DPP10 MAP2 ADGRB3 TMEM178B RGS7 ANK2 PLCB1 MSRA AUTS2 TENM2 PPFIA2 CDH12 GABRB3 UNC5D MYT1L SPTBN4 SYT16 STXBP5L XKR4 PRKCB DAB1

Column: 41467_2023_38186_MOESM7_ESM.xlsx-Non-neoplastic_lineage_markers-Oligodendrocyte
Caption: reactive astrocytes is of major diagnostic importance in neuropathology. Thus, we analyzed astrocytes (707 nuclei—28**4**)  Supplementary dataset 4
Genes (143): RAPGEF5 NCKAP5 MOG PLD1 ENPP2 SLC44A1 PXK ABCA8 MVB12B SHTN1 SPOCK3 SGK1 NCAM1 SLC24A2 PIP4K2A TMEM63A ARHGAP21 AKAP6 FRMD4B SLC5A11 TTLL7 KIF13B POLR2F CERCAM KLHL32 PCSK6 ARHGAP23 CREB5 OTUD7A PDE8A GSN ABCA2 FOLH1 AMER2 GAB1 TMEM235 DNAJC6 KIRREL3 PKP4 MYO1D FMNL2 PDE4B CNDP1 EFHD1 SLCO1A2 CNP FUT8 EDIL3 MBP PRUNE2 PLCL1 PALM2AKAP2 SEC14L5 FRYL FAM107B QDPR FRMD5 LPGAT1 GPM6B FGFR2 SIK3 CLDN11 SORT1 MOBP NKAIN2 PCDH9 MAGI2 ARAP2 DSCAML1 TRIM2 PPP2R2B UNC5C CLMN CTNNA3 UGT8 CARNS1 TMEM165 PDE1C SPOCK1 FBXL7 ST18 MAP7 DOCK5 DOCK10 DLC1 TMTC2 IL1RAPL1 PTK2 SH3GL3 PLP1 CLASP2 ST6GALNAC3 KCNMB4 USP54 MAP4K4 GRM3 ADIPOR2 HHIP ATP8A1 COL4A5 SLAIN1 C10orf90 MARCHF1 PTPRK OPALIN ENOX1 CDH20 LRP2 ANLN QKI PSEN1 DIP2B TMEM144 NCAM2 CDK19 ZNF536 ERBIN SHROOM4 AK5 LPAR1 ZEB2 SYNJ2 CNTNAP4 PHLPP1 NFASC SLCO3A1 PLAAT3 COBL DNM3 MAN2A1 TF ANK3 BCAS1 CDK18 KCNH8 PEX5L RNF220 DLG1 MTUS1 SEPTIN7 ZFYVE16 MOB3B PLEKHH1

Column: 41467_2023_38186_MOESM7_ESM.xlsx-Non-neoplastic_lineage_markers-OPC
Caption: reactive astrocytes is of major diagnostic importance in neuropathology. Thus, we analyzed astrocytes (707 nuclei—28**4**)  Supplementary dataset 4
Genes (137): KCND2 MMP16 PLPP4 LRP4 ATP13A4 ADARB2 KLF12 PRKCA CASK CA10 NAV2 CSMD3 NOL4 GRID2 SOX6 PCDH11Y SOX5 LIMD1 NPAS3 LRRC4C UST KIF13A ARHGAP31 ZNF462 OPCML SORCS3 TENM1 MTSS2 REV3L ZFPM2 ASTN2 GRIK1 ARHGEF4 RORA NELL1 PDGFRA MEGF11 CRISPLD2 SPATA6 LUZP2 SORCS1 SLC24A3 USP24 HIP1R NTM KAT2B ZDHHC14 ALK SNTG1 NRCAM PARD3 EPN2 KCNIP1 PDZRN4 HTRA1 CACNG4 COL9A1 NCALD KCNT2 ZSWIM6 TAOK3 FERMT1 CRACD NLGN1 TRIM44 BRINP3 SGCD SHC3 ABHD2 LHFPL3 VCAN PTPRE ARHGAP42 MMD2 PLEKHH2 PTPRZ1 DGKG GSG1L SEZ6L DSCAM NXPH1 NLGN4Y GPC6 SCD5 MYT1 NTNG1 PHYHIPL PPP1R9A CHL1 LRP1B LRRK2 SHISA6 SEMA5A RAB3IP OPHN1 COL11A1 NLGN4X PID1 GALNT13 SLC35F1 SGCZ NRXN1 PLPPR1 STK32A C1orf21 CRB1 TNR PDZD2 DCC ADAMTS17 ERBB4 GLCCI1 GRIA2 NKAIN3 ZEB1 PCDH15 CSMD2 NOVA1 DPP6 LSAMP NFIB XYLT1 KIF26B FAM110B LDLRAD3 CNTNAP5 SMOC1 TMEM132C CCDC50 RHBDL3 PTPRT AGAP1 GRM7 TNK2 FGFR1 MDGA2 MPPED2

Column: 41467_2023_38186_MOESM7_ESM.xlsx-geneSig_for_clust_Ast_states-Reactive_1
Caption: reactive astrocytes is of major diagnostic importance in neuropathology. Thus, we analyzed astrocytes (707 nuclei—28**4**)  Supplementary dataset 4
Genes (45): CHI3L1 DCLK1 RNF19A CD44 C1QB AQP1 SPARCL1 NRP2 C3 ANXA1 DPP10 TNC CLIP1 CRYAB PDE4B PLEKHA5 FRMD5 CP IGFBP7 MAPK4 ITM2C MAN1C1 ID4 CLU ID3 RDX LGALS3 VIM S100A6 MAP1B LHFPL6 LGALS1 AQP4 ACTN1 PRKG1 MGST1 S100A10 CADPS APOE GLIS3 RGS6 CHI3L2 C1QC GPC6 SOD2

Column: 41467_2023_38186_MOESM7_ESM.xlsx-geneSig_for_clust_Ast_states-Reactive_2
Caption: reactive astrocytes is of major diagnostic importance in neuropathology. Thus, we analyzed astrocytes (707 nuclei—28**4**)  Supplementary dataset 4
Genes (52): RPS17 RPL26 EGR1 RBM5 RPS15 CACNA1D SORCS3 SEMA5A HILPDA RPLP1 TMSB10 VEGFA KCNH8 RPS2 GRIK2 RPS14 RPL18A RPL37A PDGFRA SNTG1 GREB1L ADM RPS18 FGF12 ST3GAL6 CHIC2 WSB1 RPS27 KCNQ5 RPL32 AFF3 SPP1 CSMD3 NLGN1 TMSB4X FOS NKTR FTL DUSP1 RPLP2 CCNL1 PLCG2 ADAMTS9 LUC7L2 GRIA1 SLC8A1 TUBB GAPDH LENG8 KCNAB1 RPL31 FTH1

Column: 41467_2023_38186_MOESM7_ESM.xlsx-geneSig_for_clust_Ast_states-Protoplasmic
Caption: reactive astrocytes is of major diagnostic importance in neuropathology. Thus, we analyzed astrocytes (707 nuclei—28**4**)  Supplementary dataset 4
Genes (38): ACSBG1 LRP1B PITPNC1 CTNNA2 LMO3 CPE RORA ELOVL2 SLC6A1 NBPF19 GPM6A ZNF98 SCG3 NRG3 GLUL PCDH9 GPC5 SLC1A2 SOX5 NCAN PTN GABRA2 PSD2 NRXN1 ENTREP1 CADM2 ADGRV1 OSBPL6 DLC1 NPAS3 GPR37L1 SFXN5 LSAMP WWOX ATP1A2 NBPF14 CTNND2 ADGRB3

Column: 41467_2023_38186_MOESM7_ESM.xlsx-Top_markers_astrocyte_states-Ast1
Caption: reactive astrocytes is of major diagnostic importance in neuropathology. Thus, we analyzed astrocytes (707 nuclei—28**4**)  Supplementary dataset 4
Genes (143): PSD2 SLCO1C1 ADGRV1 PHF21B EYA2 GLUL ARHGAP24 CDH20 PREX2 DNM3 PCDH9 DGKG STOX1 CAMK2G GPM6A NRXN1 MTSS2 MEIS2 NCKAP5 TRPM3 ATP1A2 ESRRG ERBB4 DIO2 TMEM132C RANBP3L PPARGC1A ADGRB3 DOCK4 SLC25A18 MACROD2 GRM3 DLC1 PRDM16 SOX5 LRP1B JARID2 GNAQ MSI2 RYR3 TMEM132B GPHN NHSL1 CPE LRP4 NCAN RGS20 DNAH7 SASH1 PAPLN COL5A3 MACF1 NAV3 CARMIL1 VAV3 GABRA2 NTRK2 PITPNC1 ANKDD1A CTNND2 SLC39A11 FMN2 ZNF98 LRRC7 ATP13A4 SPON1 FLRT2 NCAM1 MERTK CPEB3 NKAIN3 NEO1 PHLPP1 GRIA2 PCDH7 MAGI2 GRAMD1C ZNRF3 GLI3 CSGALNACT1 MGAT4C CACNB2 AHCYL2 ELOVL2 FGFR3 SYNE1 GABRB1 WWOX ACSS1 ADAMTS17 FGFR2 NDRG2 SGCD RERG AMER2 SLC1A2 PDGFRB HIF3A TPCN1 SLC4A4 TOX STXBP5 GPC5 PHACTR3 MAST4 SLC6A1 PDE3B MYO10 SLC25A48 TENM2 GRID1 PON2 RORA ADGRL3 ETNPPL CADM2 TRAK1 NRG3 STON2 WIF1 CAMTA1 LPIN1 MMD2 CABLES1 CADM1 NPAS3 ACSBG1 LSAMP ACACB CTNNA2 SLC1A3 ATP8A1 RIMS1 FUT9 CKB ACSL6 ZSWIM6 LRRC4C BRINP3 NTM RPS6KA2 GLUD1 OLFM2

Column: 41467_2023_38186_MOESM7_ESM.xlsx-Top_markers_astrocyte_states-Ast2
Caption: reactive astrocytes is of major diagnostic importance in neuropathology. Thus, we analyzed astrocytes (707 nuclei—28**4**)  Supplementary dataset 4
Genes (22): PLP1 CLDN11 C1QC PRR4 APOD FXYD6 RPS23 PDGFRA RPL31 RPS17 PPP1R14A RPL13A ARC RNASE1 BIN1 RPS2 ARF5 MAG HAPLN2 VGF H3-5 RPSA2

Column: 41467_2023_38186_MOESM7_ESM.xlsx-Top_markers_astrocyte_states-Ast3
Caption: reactive astrocytes is of major diagnostic importance in neuropathology. Thus, we analyzed astrocytes (707 nuclei—28**4**)  Supplementary dataset 4
Genes (146): DPP10 MYO1E CP SLC38A1 TUBA1A VIM IFI6 CADPS GPC6 EEA1 NCOA7 RNF19A SPOCD1 RDX SLC39A14 IGFBP7 GRIP1 LGALS3 ANXA5 EMP3 S100A6 SQSTM1 CLU SERPING1 C3 RGS6 PLAAT4 MT2A WWTR1 SLCO3A1 NRP2 SYNPO2 MAN1C1 ACTN1 CD63 SPARC TTLL7 PAM APOC1 TENM4 VCL GALNT15 PLEKHA5 TSHZ2 ALPK1 CRISPLD1 LRMDA PDE7A APP HSP90B1 RFTN1 SHISA9 TC2N PRRX1 IL1R1 RASGEF1B ROCK2 PDPN FRMD5 ARHGEF3 GPR158 ANXA2 MRTFA DPYD GABBR2 ANGPT1 OSMR CEBPD C1R CSRP2 ANXA1 LRAT TMEM163 VMP1 CD44 NAMPT PLXDC2 CD99 PLPP4 STK32A CERS6 B2M ALDOA NUDT4 PALMD MAP1B A2M CCL2 EFEMP1 MARCKS WDR49 TUSC3 ABCC1 TGFBR2 MAOB NFASC ABTB3 VCAN NTN1 CHI3L1 LGALS1 APOL2 UGCG DCLK1 CHI3L2 MOB3B KAZN TNC GALNT13 CAMK2D S100A10 WARS1 CRYAB CLIC4 SNX10 GAP43 TIMP1 LOXL2 MARCHF3 S100A11 NLGN1 SOD2 ANO6 ACTB AQP1 LAMA2 CD9 ELL2 DNER ID3 ACTG1 NTNG1 ZDHHC14 IFITM3 MRTFB SPP1 EMP1 COL8A1 FLNA MYL6 ADAM12 L3MBTL4 FABP5 GGT5 DBI NOS1AP
